Paper: PMC4712333
Gene lists read by software from the paper's tables and supplementary files (Rummagene). Names were converted to human gene symbols, whatever the organism studied; row order is not kept.

Column: aging-07-1077-s001.xlsx-GENES-Unnamed_3
Caption: shown in Figure 3. A full list of differentially expressed genes is shown in **Suppl. Table 1**
Genes (525): ARNT, DNTTIP1, UBE2G2, CD14, WNK1, CBX4, PRKAA1, SMIM11, PRAM1, RMC1, USP24, TOB2, SPG21, TRIM73, CORO1C, ORAI3, PRXL2A, RNF180, GIT2, LSP1, MILR1, RPP40, ATP6V0B, SCNN1B, RPL24, TDRD1, TMEM256, DMAC1, CTNNA1, ZFP91, FCGR3B, IQSEC1, KLF6, PIGS, RO60, RPL35A, ERGIC1, TMEM145, ABCG1, FBXO38, CAPNS1, FCGR3A, PSPC1, PHRF1, CSGALNACT2, FBXO5, GTF2H1, PHAX, NFYA, PNPT1, C19orf53, COIL, PBXIP1, PSMB8, CEP41, KDELR1, FAM193A, TTC9C, RBM4, SERPINA1, LSM6, BRD10, VPS41, POTEM, NUBPL, FAR2, ARHGAP9, PPIL3, ADO, AHNAK2, CCT7, STAB1, CD63, IFFO1, POLR2H, RTN4, TUBA1A, ITGB1BP1, RD3, OTX1, LILRB3, FBXO44, LSM3, AP1B1, UIMC1, SPPL3, KLHL18, NDRG3, TADA2A, ABAT, CAPS, PRRT1, CATSPER2, PMS2, GPR183, EEF2KMT, ANKZF1, MARCO, EIF2S1, NLRP12, ARHGEF6, NUP62, ZNF512B, EIF4G2, NAP1L1, SLC7A6, DMC1, KCTD3, KRTAP5-1, SEC13, SEC24D, IPO11, CYP4X1, CAPG, CUL2, ATP5PD, TMEM41B, STYXL1, GRIPAP1, ATP6V0D1, KIR2DL3, NOSIP, FCGR2B, PSEN1, CDC123, KSR2, VKORC1, RSBN1, NBPF3, PHC3, GNAT1, PBX4, SLC16A2, SLC35E1, GRPEL2, VPS18, ATF1, PABPC3, NLRP1, JPT1, KEAP1, PAICS, LMO4, FEM1C, SEC23B, ANXA11, NCF4, GAPDH, C1orf54, SC5D, CLDND1, TMEM69, UBE4B, SLC30A7, FKBP10, LRRK1, CARS1, IL16, LMAN2, MINDY2, UGGT1, RGL2, DENND1B, GALNT3, TIMM23, TECPR2, CNGA3, TLR1, RAD51, DNAJC15, MIS12, STAT3, PRKCB, TRIM27, USP37, TRIM4, AGO3, PCSK1N, CSNK1D, TSPAN14, CNPY3, COMT, SLC7A7, TUBA1C, RPS3, RBP2, IL10RB, SLC25A51, LMOD3, RASGRP1, RTN3, ADAT1, PLPP6, AGAP6, GRN, PTGR2, RDH10, DHX9, SRSF7, HNRNPK, KRTAP10-11, MPLKIP, ATG4B, PXN, DDX19B, TCP1, ECHDC3, TMEM126B, ZFC3H1, BCLAF1, IL11RA, IL17C, EPB41L3, RPLP0, DTWD2, H6PD, DIP2A, RBM15, ASH2L, DIRAS2, POTEF, ALDOA, ZNF816, NSG2, CDYL, RPN2, BRD7, KRT23, QKI, TTF1, SYK, WDR5, MACROH2A1, BLTP2, TARDBP, LEPROTL1, PLAUR, HNRNPU, TM9SF1, MAT2A, SPTLC1, PRR5, MGAM, SLC30A3, CPM, REL, ELOVL4, TNFAIP2, ATXN10, LYRM7, SULT1A2, GOLGA8B, TDG, U2AF1, IL18, CARS2, C2orf68, USP4, FOXD4, PPFIBP2, INTS6, RNF213, PRKD2, PTPRA, NRG3, KLHL5, SLBP, SMAP1, HSPA4, CPPED1, MED8, PGAM1, CDKN1C, USP48, NDUFS2, GBA2, UXT, RND2, CTBP1, R3HDM1, DPP7, AMY1B, GTF3A, HADHB, ZNF491, PATE1, NOTO, SP110, CTDP1, PPP1R12B, OXLD1, CDK5RAP3, CT55, CALCOCO1, ZMYND11, MAPK14, EWSR1, LRTOMT, COL4A2, STK32B, HLA-F, CEBPZ, WASF2, CAMKMT, ICOS, LAPTM5, DTX2, MTFR2, PGAM4, LLPH, PSMC4, DENND4C, NAPEPLD, CALHM2, TXNL1, CDC40, PLEKHA1, FIBCD1, STMN3, CSF2RA, APOBR, TRIML1, SLC25A20, TRO, DLX4, AK3, SOX8, SRP72, OS9, PPP1CA, HPSE, DCAF6, NDUFA10, MICOS13, AAMDC, NUDT22, BIN3, RANGRF, HIF1A, ATG13, RNF130, NDUFB9, RPS3A, TOP3B, MRPL3, EEF1B2, C12orf57, DYNC1LI2, HNRNPA3, TERF2IP, SERBP1, MAZ, SUOX, RAE1, NCOA1, BIN2, ZSWIM7, FTH1, RGS12, HACD3, RPS6, EIF3E, CCT6A, RPP38, IDS, ZMYND15, HCAR3, VAC14, TRAT1, SQOR, ATXN1L, TMEM67, RABL6, CCDC59, GNAI2, COMMD3, ILK, ZNF484, HTRA2, CAMLG, COX6C, TP53INP2, CXCL16, EIF3H, SULT2B1, GLE1, MMGT1, SPG11, DOCK10, SLC2A14, NUDT6, H1-1, ADSS2, NENF, MOSPD3, HSPG2, MTMR4, UBE2Q2, SLC13A3, PLD6, SRSF6, CNKSR1, H1-3, PATE2, RALA, STX5, CYP51A1, TOR3A, HAL, CSNK1A1, APLP2, MTERF3, CPVL, WDR1, PKM, BICRAL, TNFRSF8, WDR75, FKTN, OR51M1, SULF2, EGLN2, IMPG2, ITK, FRA10AC1, CCS, ADM2, SETD3, ZBTB33, CFAP74, SYAP1, ZNF26, ZNF557, ME2, PRCP, SUZ12, CAST, ACP2, RNF135, ZZZ3, RELA, CRB3, RASSF5, RERE, KMT2C, SECISBP2L, DGCR6, CD163, NFYC, RPL3, RPL10A, NUP155, RPL17, BTK, CSE1L, FYN, SNRNP35, PER2, VSX2, MIGA1, XPO4, USP49, SF1, CD28, ARRDC3, HNRNPAB, NPLOC4, HOXD3, PID1, RPL18A, DPH5, KLF4, PRKCZ, ALDH2, RPL38, POLR2J3, LSM7, BRD1, DHCR7, SLC9A8, NNAT, MTMR3, ITM2A, MCMDC2, NAE1, UBP1, KIAA0319L, BCL11B, CD99L2, ORAI2, ZC3H7A, WDR36, ITPK1, MFF, TMEM80, MACO1, CEP19, RPL6, HMGCS1, ZFAND2A, HERPUD2, RBM12, LRRC25, ARMC8, PRKDC, USP16, SORD, TRIB2, TCHP, CFP, GNB2, HSPA1A, BCL7B, DDX19A, CAPRIN1, ZNF566, AKAP13, GALNT10, TFEB, NDUFAF2, UBE2E1, HSPE1, SULT1A3, ARHGAP30, SRPK2
